Paper: PMC11260152
Source: Rummagene, which extracts columns of genes from supplementary tables. Genes are given as human symbols even where the study used another organism, and not in the table's order.

Column: pnas.2400486121.sapp.pdf-1-Transcript_name
Genes (28): KIAA2013 SLC66A1 PLOD1 CAPZB UBR4 MRTO4 ALDH4A1 EMC1 TNFRSF8 PAX7 TMCO4 MICOS10 TAS1R2 TMEM240 MAD2L2 HTR6 MTHFR FNDC10 KLHDC7A NBL1 DRAXIN MFN2 CLCN6 IFFO2 SSU72 AGTRAP RNF186 MIIP
